Paper: PMC12394512
Source: Rummagene, which extracts columns of genes from supplementary tables. Genes are given as human symbols even where the study used another organism, and not in the table's order.

Column: 41598_2025_17622_MOESM1_ESM.docx-5-Dog_ID
Genes (12): BBS9, C12orf57, C2, C3, C4A, C5, C6, C7, C9, PLAC8, SUPT20H, TBL1XR1
